Paper: PMC5155360
Source: Rummagene, which extracts columns of genes from supplementary tables. Genes are given as human symbols even where the study used another organism, and not in the table's order.

Column: bjc2016363x1.docx-4-AKR1B10
Caption: Click here for additional data file
Genes (29): ALDH3A1 GCLM PGD ME1 AKR1C3 AKR1C1 CBR3 TXN EPHX1 ANXA10 RIT1 PTGR1 NQO1 GSR GPX2 CYP4F3 SRXN1 AKR1C2 PRDX1 G6PD AKR1C4 ADH7 CES1 TRIM16 TALDO1 CYP4F11 OSGIN1 SLC7A11 CYP4F2

Column: bjc2016363x1.docx-4-AKR1C1
Caption: Click here for additional data file
Genes (29): TALDO1 UGT1A3 AKR1C4 GPX2 UGT1A1 PGD TMEM116 ME1 UGT1A7 AKR1C3 CYP4F11 UGT1A5 SRXN1 CYP4F3 GCLC OSGIN1 UGT1A6 UGT1A4 TXN CYP4F2 SLC7A11 AKR1B10 UGT1A9 G6PD AKR1C2 NQO1 UGT1A8 RIT1 ADH7

Column: bjc2016363x1.docx-4-AKR1C2
Caption: Click here for additional data file
Genes (29): ME1 UGT1A7 UGT1A1 RIT1 UGT1A8 OSGIN1 UGT1A5 UGT1A9 G6PD CYP4F2 AKR1B10 AKR1C4 AKR1C1 UGT1A10 ALDH3A1 TALDO1 UGT1A4 CYP4F3 UGT1A3 AKR1C3 UGT1A6 SRXN1 ADH7 PGD GCLC NQO1 TXN GPX2 CYP4F11

Column: bjc2016363x1.docx-4-AKR1C3
Caption: Click here for additional data file
Genes (29): TALDO1 UGT1A7 RIT1 GCLC UGT1A1 UGT1A5 ME1 AKR1C1 SRXN1 UGT1A8 UGT1A6 ADH7 TXN CYP4F3 UGT1A9 GPX2 AKR1C2 GCLM PGD AKR1B10 UGT1A4 OSGIN1 G6PD ALDH3A1 UGT1A3 CYP4F11 AKR1C4 SLC7A11 NQO1
